Paper: PMC8393481
Source: Rummagene, which extracts columns of genes from supplementary tables. Genes are given as human symbols even where the study used another organism, and not in the table's order.

Column: 12885_2021_8681_MOESM3_ESM.xlsx-Sheet1-Supplementary_Table_S3_The_detail_of_the_404_splicing_facters_which_had_been_experimentally_validated_or_predicted_by_databases
Caption: in studies or predicted by the database to have a potential role in tumors (**Table S3**)  Additional file 3 Table S3. The detail of the 404 splicing facters which had been experimentally validated or predicted by databases
Genes (397): RAVER1, DNAJC6, RBM45, ZC3H18, SF3B3, JUP, HNRNPAB, DDX20, DHX16, ZCRB1, DDX23, THOC1, RAVER2, PQBP1, CDC40, DHX35, GPATCH3, RBM3, RBMS1, YBX1, DDX46, RBM39, KHDRBS1, NELFE, WDR77, RBMXL2, CLK4, GPKOW, ELAVL3, RBM47, CLK3, INTS3, HNRNPC, CDK12, KIN, CCAR2, SNRPG, HNRNPD, CLNS1A, PCBP2, QKI, LSM10, RBM27, CLASRP, DDX18, YJU2, HSPB1, SRPK2, INTS7, PDCD7, CFAP20, RBM22, ZC3HAV1, CDK11A, DDX3X, RBFOX2, USP39, NRIP2, U2SURP, DDX39B, GPATCH8, SYNCRIP, HNRNPUL2, RNF113A, IK, CELF3, PRPF31, DDX17, SF3B5, LUC7L3, C1QBP, DDX42, ALYREF, HSPA8, HNRNPUL1, U2AF1L4, PTBP2, RBM7, PABPC1, PRPF4, CELF1, CELF6, PRPF18, GPATCH1, SNRNP200, SNRNP35, PRPF19, HNRNPH2, FMR1, NCBP1, EIF4A3, MOV10, DDX19B, CLK1, PRPF40B, YBX3, SRSF2, LENG1, PCBP4, DHX36, ZNF830, IGF2BP3, ACIN1, DDX19A, LSM1, LSM7, RBM4B, PCBP3, ELAVL1, RBMXL1, CD2BP2, SF3A2, PCBP1, RNPC3, PPIG, PRMT5, CCDC12, TFIP11, PRPF6, ZFR, PPIL4, SRSF1, ISY1, PTBP3, DDX1, GEMIN2, SLU7, NCBP2, SRSF6, RBBP6, GEMIN5, INTS5, SNRPD1, SNRNP70, HNRNPA2B1, SF3B1, PPIL2, DDX3Y, SRPK3, SNRPB2, FAM32A, MBNL3, ELAVL2, TIA1, DHX30, FAM50A, DDX39A, FUBP1, FUS, CELF5, ILF2, ZMYM3, LUC7L2, CPSF6, SRSF12, TRIM24, CELF4, HNRNPU, MFSD11, NONO, ARGLU1, MBNL2, MTREX, FAM50B, SEC31B, ILF3, SMU1, SRSF7, U2AF2, RBM4, INTS1, FUBP3, HNRNPLL, RNF213, SRRM1, MBNL1, SF3A3, PRPF39, ZCCHC10, TOP1MT, SRSF3, SRSF4, ZCCHC8, EFTUD2, DDX21, NSRP1, ZRSR2, CLK2, THOC3, ZNF346, PPP1R8, TTC14, HNRNPL, U2AF1, NOVA1, RBM23, SNRNP40, PRPF40A, PPIL1, SNURF, SNRPA, SNRPN, SNRPD2, TCERG1, ZC3H13, HNRNPH1, AQR, WBP11, SNIP1, LSM6, STEEP1, NOSIP, CDC5L, ZC3H4, FRA10AC1, UBL5, RBMX2, WBP4, SUGP1, INTS6, SNRNP48, PPP1CA, SRSF8, DHX15, YJU2B, HNRNPK, ZMAT5, SNRPA1, CWC22, THOC2, DDX27, INTS6L, MYEF2, WDR83, SNRPF, SART1, GPATCH11, TNPO1, HSPA1A, SF3B2, PPM1G, HNRNPA0, TRIR, CELF2, PRP4K, HNRNPDL, PNN, LSM3, HNRNPA3, RBM10, DHX34, SMN1, HNRNPH3, CTNNBL1, AGGF1, SFPQ, TXNL4A, LUC7L, RNPS1, PAXBP1, MFAP1, NUMA1, HNRNPA1, SREK1, SMNDC1, CCAR1, PLRG1, SF3B4, BUB3, ESS2, HSPA5, DDX5, ZNF207, SAP18, C9orf78, SRSF11, DDX6, TRA2B, PRPF38A, RALYL, SNRPC, RBM25, RBM42, PRPF3, ZC3H11A, DHX38, SAP30BP, MSI1, RNF20, BUD31, RBM17, SRSF5, EIF2S2, HTATSF1, SPEN, ELAVL4, LSM5, CWC27, SNU13, ZMAT2, DDX41, SF3A1, DHX9, NOVA2, CWC15, LSM2, CWC25, BAG2, WTAP, CACTIN, TIAL1, RBM15B, SRSF9, SF3B6, PPIL3, LSM4, NCBP3, RALY, TAF15, PSIP1, PRPF8, MATR3, PPWD1, TOPORS, INTS4, PPIH, KHSRP, PTBP1, PRCC, THRAP3, CIRBP, HSPA1B, TOE1, SNRPB, SRPK1, PPIE, THOC6, RBMX, TRA2A, HNRNPM, ZNF326, SRSF10, DNAJC8, BCAS2, RBM14, RNF34, RBM15, CRNKL1, RBM5, DHX40, DDX50, PRPF38B, NKAP, DHX8, SRRT, XAB2, FRG1, SDE2, BCAS1, PSEN1, HNRNPCL1, SNRPD3, CDK10, PUF60, SSB, CCNQ, RACK1, SF1, THOC5, NAA38, BUD13, VIRMA, HNRNPR, HNRNPF, MSI2, RBM26, GRSF1, DHX57, KHDRBS3, RBM8A, LSM8, THOC7, RNF40, PHF5A, SRRM2, EIF3A, SNW1, ZBTB35, SYF2, MAGOH, SNRNP25, NUDT21, SNRNP27, SNRPE, CSN3, EEF1A1, CHERP

Column: 12885_2021_Article_8681.nxml--symbol
Caption: results of univariate Cox analysis and Kaplan–Meier survival analysis, we obtained a total of 4**1**  The detailed information of the top 40 survival-related AS eventsSYNE1TMEM63BUSP25CDH11HSD11B1LFBXL19KLHL12CSGALNACT2HDAC9HAT1PSMD4CREBRFDSTCCAR1MS4A6AMORN1ZNF280DCHTF18IGF2BP2METTL1CIZ1SLC37A2HOPXNKIRAS2POMGNT1GUF1PAIP1FYNHNRNPFLRRC29AASDHNFATC4ACOT9CSPG5LYRM1PCBP4GPI
Genes (36): FBXL19, ZNF280D, CDH11, ACOT9, NKIRAS2, GUF1, CSGALNACT2, GPI, HNRNPF, METTL1, SYNE1, MORN1, SLC37A2, HSD11B1L, USP25, TMEM63B, AASDH, CHTF18, HDAC9, NFATC4, PCBP4, HAT1, MS4A6A, FYN, CIZ1, POMGNT1, IGF2BP2, KLHL12, CSPG5, CCAR1, CREBRF, PSMD4, LYRM1, DST, PAIP1, HOPX

Column: 12885_2021_8681_MOESM2_ESM.xlsx-Sheet1-Unnamed_1
Caption: Kaplan–Meier survival analysis, we obtained a total of 416 survival-related AS events (Fig. 3A; **Supplementary Table S2**)  Additional file 2 Table S2. The detailed information of the survival-related AS events
Genes (339): GSN, PPM1M, MORN1, FNTA, AKT1, RMDN1, FIS1, PMFBP1, NKIRAS2, RABL2A, ZNG1E, DMAC2, AMPD3, NUSAP1, SLC25A23, RNF138, SYDE1, MCRIP2, SCAMP5, AP3M1, SEPTIN9, QTRT2, SLC35F6, ARL13B, SLC4A7, DMXL2, HNRNPF, NPIPA5, MAP4K4, COX7A2, INPP5B, MRNIP, MARK2, ZNF677, DFFA, CIZ1, HEXA, CBX1, ISCU, PHYHD1, USP19, KDM2B, MECP2, ANKS3, BCCIP, SCYL1, UIMC1, DEPDC1B, CACNB3, DONSON, LYRM1, RPS6, TRAF1, ZNF558, RGS10, CTDSPL, NAP1L1, LUC7L, PSME3IP1, C9orf85, SNRPN, MED22, CPNE1, RPS11, MCCC1, ARHGEF4, ZNF138, BANF1, ZNF280D, SLC37A2, PCBP4, ENY2, LRRC27, EBAG9, ANGEL2, SYNE1, GBA1, MATR3, EIF3B, VGLL4, GNPDA1, CSGALNACT2, USP25, PLXDC1, PPFIBP1, AP1M1, AGTRAP, PABPC4, BCL2L1, PKP4, STAT5A, DDX55, CREBRF, TSPAN3, CEP63, UBXN11, ETV7, LRCH3, C5orf22, CCDC74B, GABARAPL1, TMEM161B, RCAN2, CTIF, COPS8, RNF167, IQCJ-SCHIP1, ARSA, TIMP2, AKAP11, MED15, IGF2BP2, TMEM164, TMEM218, MS4A6A, PSMD4, ST3GAL5, ST3GAL4, YIPF3, GOLGA7, DST, SIMC1, ACTR6, POMGNT1, HAT1, MAPK3, TPK1, RPL21, TCF12, MKRN3, TMEM14B, MYD88, AGPAT3, TMCO4, GLRX3, APOL3, NPRL3, RPS27A, FAM149A, SLC37A3, SCAP, CC2D1B, SERPINA1, DMPK, POLR1C, PKIB, NFYC, ITGBL1, TNK2, CLN3, PLA2G7, OSBPL1A, AASDH, NXT2, PLRG1, SCARB1, PSME1, PAIP1, STK35, NDRG2, ATG4D, TM9SF4, PPA2, PPHLN1, IL17RC, HSCB, ZNF570, HCFC1, SCRN2, TUBA4A, BRPF3, EXD3, ZNF530, NME4, SAA2, KLHL12, SMARCA1, CRYZL1, IER2, LMBR1L, KANK1, HOPX, UBE2Z, DECR1, GPI, ACYP1, VHL, BRD7, PACS2, TAMM41, PRSS36, DENND2A, MTMR11, FYN, CSPG5, URGCP, TMEM63B, HDAC9, PDE4D, LYRM9, SLC6A6, ABHD18, OXR1, HPS1, CDKL3, PSPH, ARHGEF10L, HNRNPA2B1, MUTYH, ZC3H13, RPL31, GPRC5B, RIPK2, SERPINB6, LRRN3, MATCAP2, IFI27L1, FAM120AOS, MRPL10, MRPS21, MLST8, LPAR2, CCAR1, MEGF10, FRMD5, ESRRA, DBNDD2, SPATS2L, CDC7, LSM7, PPIL2, CHTF18, GOLGA5, TSLIG2, COA6, CD200, GFM2, DHCR7, WFS1, ZMYND8, TRIP12, PAM, DBF4, PLEKHM1, IRF9, MEIS2, BTN3A1, HNRNPH1, MPPED2, PCSK7, TMEM91, RFFL, TMEM198, RPL39L, TMUB2, TRIQK, UNC45A, CRYAB, ODF2, HERPUD2, TCTN1, GET1, ZDHHC7, TMEM62, DKK3, TFB2M, HSD11B1L, SLC2A11, RPL32, FHOD3, CDR2, PRMT1, PUM1, METTL21A, BRSK2, CBLL1, NBPF10, ABCG2, TNIP2, TAGLN3, EDNRB, DRG2, METTL23, PPCS, CHI3L2, FBXL19, U2AF1L4, HSF4, FASTKD4, RPS27L, CCDC136, CD46, CFAP251, TP53I3, TCEAL1, NFATC4, CC2D2A, MLH1, RAB1A, SETD6, ACOT9, MORF4L2, NLE1, ELN, ZNF317, TGOLN2, UBOX5, RMC1, ACY1, BCL2L12, PARD3, TMEM185A, ARMC10, VEGFA, ITGB4, ADAMTS4, STAT3, AP1S2, ABCD4, YAF2, ETFA, METTL1, SEC31A, TFDP2, ZC3H14, GUF1, MARCHF7, GAA, DUS4L, ZNF449, MRPL49, CDH11, HMOX2, ACAN, CHMP2A, CNOT4, CFL2, RWDD1, C12orf76
